Paper: PMC11298922 (part 4 of 5)
Gene lists read by software from the paper's tables and supplementary files (Rummagene). Names were converted to human gene symbols, whatever the organism studied; row order is not kept.

Column: mmc7.xlsx-DEG_gg_Our_RNA-seq_OV_vs_Normal-Unnamed_0; mmc7.xlsx-DEG_gg_Our_RNA-seq_OV_vs_Normal-Genes
Genes (1184): HNRNPUL1, MUSTN1, TNC, MVP, WDR90, WDR6, WNK4, SHC4, CDO1, PTGS1, NAB2, CCDC80, TPTE, STAT6, GLT8D2, GJB2, NUCLEOLIN, GRIA1, NAV3, MRC2, HPCA, SFRP5, CLIC4, PALM, SLC19A1, PCP4, MPRIP, ACSBG1, EMC2, LHFPL1, IQSEC3, PIMREG, RPRD2, AKAP8L, ENTPD4, FZD2, NELL2, EHBP1L1, PAPSS2, HIVEP3, FNBP4, KCNG4, ADD1, APOLD1, AK7, ASH1L, NHLH2, SAMD8, HLX, TBXA2R, SOCS6, ESAM, RAPGEF1, MAL2, INTS7, HAUS8, TANGO2, LRRC72, TMEM214, MFAP2, IGFBP5, ZHX3, CAPN5, CD34, TPPP3, PGAM1, EFCAB5, JPH3, ATP13A2, PYGO1, GFRA4, JAG2, ATN1, SSBP3, INPP5D, PLA2G4B, UBA7, DUS2, TSPAN7, ZNF692, AP4M1, EIF5A, ST6GALNAC6, KIF18A, SLC22A4, CLDN1, HSPA2, CALD1, TNS1, FCRL4, RRBP1, PIP4K2A, DAGLA, PRMT2IP, KHDRBS1, TLN1, VASH1, ADAMTS1, PIK3C2B, EEIG2, TRIM9, SMO, MIS18BP1, PRKG1, COL1A1, GATAD1, NECTIN1, TBPL2, SLC11A2, ACACA, CACNA2D2, DPYSL3, MPC1L, MAP4, COL5A2, COL4A6, THRAP3, TSPAN1, FLNA, GPC1, BRD2, DLST, IL13RA2, REM1, POF1B, S1PR2, SHROOM4, C1QTNF5, LRRC3B, RBM6, RPE65, CLDN23, SEMA4G, HNRNPC, PITX3, KLHDC8B, MYBBP1A, GLDN, NEURL1, PIGN, PUM3, ACSF2, JAG1, MSRB3, GNAO1, TCF24, GCC1, ENGASE, RAP1A, ZBTB47, LMTK1, PGPEP1, PTMA, TDRD1, CASP8AP2, EEF1G, ELFN1, PTGER3, B3GNT9, MYH11, PCMTD2, NRAP, ZBTB43, TBXAS1, TIA1, NOL8, ADI1, RNF144A, COPRS, GPNMB, FGFR1, F10, ADCY1, RNFT2, EPHB3, TCTN3, GOT2, ARHGEF11, MTCL2, PDK4, MAP7D1, ZNF638, CHD5, DYSF, SP2, DHX34, FKBP5, PDLIM4, RRP9, CDC42BPB, ZNF395, CRHBP, CAPG, FLOT2, TNRC18, KCNS1, HSPB1, RAB40C, SNAI1, EIPR1, ABCG2, SYNGR1, MID1IP1, FAM110C, NKX6-2, ABCA13, ADAM33, CTXN1, NSD1, KANK3, TTK, JAK3, CCDC86, AURKB, TMEM62, NBL1, PGM1, NMUR1, ALKAL1, NSMAF, ALOX5AP, CDCP2, ABHD8, OLFML3, MTSS2, ABCG1, ADAMTS2, SIPA1, CGREF1, CCT3, CTBS, BRCA1, CACTIN, TTC39B, MFAP5, NKX2-3, TINAGL1, TOP1, RPRM, SNED1, EIF4G1, IGHMBP2, CCDC90B, LHFPL5, AOC3, GNG7, SLC30A10, C11orf96, MARVELD1, CD9, TFCP2, FAH, SNX8, KLHL9, VPS53, UNC5D, AARS1, CIZ1, ADIPOQ, MAP3K20, PCLO, FBXO41, CHRNA3, PARP6, AHDC1, HTR6, MTHFD1L, KCNK3, CYB5R2, MAP1S, ZBTB7A, SLC25A25, SSPN, INTS3, KCNJ8, NSMF, PDLIM7, PCBD1, ABCC9, ACTA1, BUB1, TSKU, RNASET2, LECT2, UNC45A, TNNC1, PRPF19, TMEFF2, CNTFR, CYP11A1, DDIT4, SUPT5H, ADAMTS8, SLC26A4, NSUN3, RDH10, PLEK, VWCE, GABRA4, NDUFV1, GRHPR, PKD1, FUT8, GADL1, PRIM2, SCN4B, ARHGDIA, MYO9A, GPR160, DCTN1, RASGRF2, EYS, TGFB1, VRK1, COL6A1, COL6A2, LYVE1, CCNI, BCAS1, PARVA, ZNF106, MPEG1, ATAD3B, PMS1, ALDOC, MTTP, PLEKHA6, GLI1, ETNPPL, COL3A1, NXF1, PLA2G4F, HPCAL1, DAPK3, AMIGO2, SF3B4, RAP1GDS1, GSTCD, P3H4, FSTL1, MRPL42, MAB21L3, ECI2, MYOCD, VSX1, EXOC3L1, XRCC5, HSPB7, SPOCK2, ABCF3, SERTAD2, NTNG2, MRPL32, SYT7, CORO1C, MAEL, PHACTR4, SIX2, RIMS1, PSENEN, PANX3, SPDYA, DNAH17, JUP, SPARC, KAZALD1, ATP5MK, ABR, CKAP5, CRY2, BAHCC1, NCAM1, NES, KCNK7, PSD, LRP1B, BDNF, ITPRIPL2, KIF7, LIMS2, CAD, TRIB2, VWA5B2, REV1, KMT2D, P2RY14, CNNM1, VPS39, HHIPL1, ZNF609, GCDH, ENOPH1, LMNA, ZBBX, SEL1L, TWIST2, BBS5, CMC2, MTA2, JCAD, ARHGAP23, ATP6V0D2, PYROXD1, AKAP8, ZSWIM5, SMARCC2, FKBPL, SPEG, EMILIN1, NCAPD3, DOK6, ADGRA2, DES, ID1, EXOSC8, PPFIBP1, ITGA8, RNPEP, MAPT, USF1, ENOX2, KBTBD12, HGS, RNH1, AREG, LHX8, CKS2, GFUS, HIBCH, SNRPD2, PRDX1, TPM1, CCDC97, COL6A3, IPO4, SLC38A11, RGS14, DDX20, CCDC177, B3GNT5, MYH10, CPLX2, SNX12, TUBE1, GPI, TAGLN2, SERPINH1, SOAT1, NEUROD1, MYO5C, NEIL3, BRDT, ENY2, PPP1R26, CHRM4, SYNPO2, COL27A1, TXNRD3, MANBA, PDCD6, GTPBP1, CCDC124, SMTN, ANKRD26, KDELR3, SYPL1, PIEZO1, FLNC, SLC16A9, CHCHD7, TKTL1, P3H1, PLD5, SH3KBP1, CEP131, PFKFB2, KCNIP4, CALCA, NCS1, GNLY, NIPA1, TP53I11, AKAP12, NF2, HMGCLL1, DPF2, FTSJ3, PIAS3, C1QC, ARRDC4, ANO10, PITPNB, FSHR, ADAMTS19, CUBN, CERCAM, DEPDC7, CXCR4, ITPKC, PNPLA2, KIF1A, GLIS2, DNAJB9, PRKAG1, GRIK2, PRRX2, OSBPL3, YJU2B, SYT1, TGM2, ERI3, CAP2, SPOCK1, CCNJL, SC5D, MCF2L, MYL9, NAV1, FHL1, ARHGAP31, CNOT12, NFIX, ARAP3, SPTBN2, ZNF628, MDFI, GAMT, LSM8, MYO1C, VEGFC, KLF9, USP36, ZC3H12B, PITPNM2, GATAD2B, STK38L, STIM2, SPEN, HOXC9, NDUFS5, PCGF5, LAMTOR1, PID1, TBCB, RETREG2, GSTT1, UBE2J1, MAK, DBN1, DCAF8, PLEKHM1, RAB30, ITGAD, RGS2, SYNC, DHRS4, TWIST1, CELF6, METTL3, PALM2AKAP2, NPR2, XYLT2, STX1A, PARPBP, CAPN3, DBNL, KBTBD8, PSMD2, SSBP4, ARL3, ANTXR2, DDX54, DCTN4, SULF1, CEP76, BCKDK, TPM2, PEMT, TEAD3, FHOD1, GPAT2, ALDOA, TAOK3, SOWAHC, FNDC1, RAB19, PIP4P2, FKBP10, GALR1, MAP2K5, PBX1, CREB3L1, EPB41L1, ADAMTS15, CPQ, NRBP2, TJP3, FOXO6, TOR1AIP1, CLMP, KCNK2, ZNF512B, EGF, CORO6, LSM3, KIFC1, RSPH3, RD3, LMF2, TP53, CUX1, FRMD6, COL14A1, CTAGE1, GNA11, SLC7A3, MCOLN2, PLPP4, TERT, BAG2, UBTF, TMEM38B, HOXB6, GMPPB, COL7A1, NTMT2, IMPDH2, RBPMS, ULK4, PTK7, GOLIM4, RBFOX2, STMN3, OSBP, RER1, SRD5A2, RIPK4, REEP1, SPATA7, ZFAND6, SLC17A5, WDR25, GCH1, EWSR1, IFITM5, RGS4, DGKA, HARS1, MTUS2, IGSF5, DCTN2, VKORC1, RAB26, PBXIP1, CADM3, EXT1, SCARF2, BLTP2, PPP1R1C, KMT2C, CACNB1, FMOD, GRIN3B, CORO1B, GPATCH8, CSNK1G2, GNG12, SASS6, ACTG2, CROCC, ATCAY, ITFG1, PTPRS, ITGA7, SBF1, ANKRD13B, PYCR1, FBLN2, TRPA1, ZFAND1, CHCHD4, CHRNA7, FLII, WRAP53, PLEKHM2, RBMS2, MYO18A, HECW2, RAB3C, PSMD4, SYDE1, FCSK, AGT, HDGFL2, FOXI1, OBSCN, HAT1, CENPW, COL4A2, RRAD, DPEP2, FAM43A, METRN, CTSA, ADAMTS10, SCMH1, LBP, NHSL2, ELOVL3, MID2, UBL5, PALLD, BATF3, TDRD12, STUM, RAB32, PARD6B, PROK2, IL17RE, CTSG, DRD1, CHRDL2, TM4SF18, CBLN3, HOXD8, AGR2, RTN4RL2, PLEKHG3, PHOSPHO1, XBP1, NCOA1, PRR5, STK32C, PYGB, ARF3, ZNF469, DDX23, ARHGEF9, CD82, EXD1, USO1, GNAQ, HENMT1, TAC1, ILK, CSTA, THAP10, FBF1, MECP2, ACTA2, NCAM2, ROBO3, MTCH1, ASMTL, NUMA1, ACTN1, OGDH, NBEAL2, PHKA1, LRRC20, HDLBP, ITGBL1, MYLK, LOXL1, FADS2, RRP12, LRCH2, SEC14L3, MACF1, CIP2A, BAMBI, NIBAN2, CAPZB, HP1BP3, MLLT11, LSAMP, VCL, GRM7, ARHGEF17, AMER3, CYLD, RAB10, EHBP1, PTH2R, ASPHD1, SALL4, PLEKHB1, LPP, SFXN3, SEPTIN9, PPFIBP2, ABHD17B, HK3, SERBP1, COL16A1, SREBF1, GREB1L, USP35, SORBS1, COL1A2, SLC9A1, USP48, RDH5, CACNA1H, SF3B3, TRAPPC11, ASNSD1, BAZ2A, SNTN, MYL4, RASL12, SLC38A10, ANXA6, DDR2, UBE2D1, HOXB4, RNASE6, RBM8A, SEMA3F, MZT1, NLGN3, RPAP3, RNF215, TNFRSF6B, KCNK5, FRMD8, SPRY1, ZC3H11A, YPEL1, GAL, CNKSR2, GRK5, LINGO1, NRN1, PCGF6, COL11A1, ADCY6, NUSAP1, CCN4, COPS8, RHBDD1, CAMK2B, NACC2, IPMK, NEMF, TPM4, ARX, CERKL, ZNF212, OGN, ZDHHC13, OVCH1, DEF6, CAMK1D, FDX1, CNTNAP1, ABI3BP, UXS1, NFKB2, SNTA1, TGFB3, NABP2, SMARCC1, ADCY3, VAV3, CYFIP2, MAPK8IP3, ZNF518B, NT5DC3, NT5C2, TRHDE, VPS33B, SYT6, TAGLN, PRNP, RTKN, TMEM132A, SLC16A3, PCDH10, KIAA0040, EIF6, CERS6, PDP2, RXFP2, P4HA3, BACE1, SELENON, SHC1, SRPX2, PODN, CRISPLD2, RESF1, CDC37, WIPF1, ERICH5, GRAMD1C, EPHA6, HEPHL1, CLSTN2, BICRA, CHGA, NFIC, FUS, TACC1, RILPL1, PCIF1, SELENOM, C1QA, HSD11B2, NPTX1, KIFC2, PIGL, SEMA3C, PHLDB1, LSM12, PDCD10, ATP10B, TDP1, KANK4, THRA, PAF1, PA2G4, KDM5B, STIP1, PPP1R12B, NMNAT3, SYT12, FMNL1, IL33R, TMEM119, INPP5F, KIF6, ANKHD1, EIF4G3, WFDC1, ACHE, TTC39A, ARHGEF12, CAMK2N1, CSPG4, ABLIM3, HPSE2, AP1AR, DIRAS2, KCNMB1, ZNFX1, STMN2, TMEM200B, INPP1, ITGA5, ANKLE2, HDGF, LIM2, PPP1R12A, CFL2, CPXM1, SP1, CALR, GNAI2, FHL3, ADRA2B, SHANK3, STXBP1, SIN3A, EMCN, STAB1, DNAJB11, PRRC2B, SPATS2, SLC4A3, TINAG, B3GNT2, GATA2, DYNLT2, MAD2L1BP, MAP4K5, PI16, DACT1, PATL1, WDR48, GPAM, LOXL3, BCO2, CCDC102A, MCRIP2, BUB1B, RARB, EVI5L, METRNL, SRM, GCLM, RAD54L2, CAPN11, MAST2, PSMC5, NFE2L1, SNCA, PCDHGC3, TRMT44, DDB1, OSBPL11, SEZ6L, H4C9, FBXO45, CCDC39, UTP14A, MBP, RHOB, OAF, BIN3, CUL9, SERPINI1, OLA1, ABCA2, KCNK9, ATP8B4, ZC3H7B, OPTC, ZNF821, CPSF1, PTPN5, SLC6A9, STK17B, CNN2, TEDC1, CACNA1C, AKNA, PPP1R37, AMHR2, CCDC9B, PTGDS, RUNX3, GPR20, OPHN1, IMPG2, FGF13, ABCA9, CSRP1, NUDT16L1, FKBP1B, MOB1A, RUSC1, GNPDA2, DIPK1A, TUBA1A, SKA3, CAMK1, TCFL5, SFR1, GASK1A, DNAJC1, STAB2, PLAA, SEPTIN14, NPTN, HMGXB3, SNX29, KATNIP, SLIT1, LMOD1, GGT5, ZNF618, PEX11B, CPAP, SMS, MATN3, KCNN3, FNBP1, DTD2, TYK2, POLR1B, RASL10B, CEP97, NDRG4, GDF10, SAFB2, RARA, GPR75, GUF1, MYL6, CEBPD, SETDB1, SMIM10L1, PRRX1, PLEKHA3, TMEM204, AGO1, ITGA6, DCLRE1A, VPS9D1, ZC3H18, ACACB, LRRC75A, CSK, C1QTNF3, TMEM255A, RASD2, ADK, MRTFA, TPO, AKR7A2, PKN3, MFHAS1, CACNA1D, SLC43A3, PDE12, CYP2U1, MICALL1, KLHL27, NPTXR, GIPC1, NCKAP5L, SFXN1, KRT23, LRP1, HTATIP2, IGLL1, DEPDC1, MAP3K6, TESMIN, BMP8A, FLT4, UBAP2L, STMP1, DUSP8, KCNH6, AGR3, KCNH2, CS, SEPTIN6, ANKRD11, MLLT6, JUND, C5orf47, C20orf96, OSER1, RPS6KB2, FBXO5, FGF12, FERMT2, SRGAP1, THOP1, SLC2A14, CBX6, CADPS, GTF2A1L, TFG, TNMD, TSG101, PXYLP1, PDAP1, NOG, SLC8A1, NKPD1, TNS2, KLHL18, USP5, BOP1, RGL1, COL5A1, CRELD1, HIC1, PSMD11, MYCBP, SLC6A8, AEBP1, IDO2, SPATA2, COL4A1, KCNE4, STKLD1, CDK6, QTGAL, NPEPPS, VSTM2L, FILIP1L, TIMP2, BTG4, GSTO2, IGSF3, DBNDD2, UTP15, ST3GAL2, SSX2IP

Column: mmc7.xlsx-DEG_gg_Our_Late_vs_Normal-Unnamed_0; mmc7.xlsx-DEG_gg_Our_Late_vs_Normal-Genes
Genes (2065): ALDH3B2, SYT6, GLT8D2, NEUROG2, COL16A1, SCN4B, ACTA2, CCSAP, TP53, TAC1, CEP97, SLC30A1, STUM, RPS26, CFD, RAB32, FANCF, PLBD2, PRUNE2, STEEP1, ZDHHC13, LHFPL1, ARHGAP40, SBF1, ARHGDIA, SCMH1, RXRA, SLC25A1, DCLRE1A, NLRC5, WIPF3, ARF3, RGCC, ADAM19, ISLR, FLNA, FNBP1, RNPEP, SLC43A3, LITAF, IREB2, CHL1, SPEN, PCK2, PLS1, GNG7, ITGAD, KHDRBS1, ALPL, EHBP1, SEMA4G, ATP8B2, TMEM170B, KCNMB1, RAD17, ARRDC4, BLMH, TTK, RILPL1, CA13, PITPNM2, MACF1, SNX16, SPARC, LMAN1L, COL27A1, ZNF212, WIZ, SEH1L, FCRL4, FNBP4, BUB3, ENTPD2, FRS3, TMEM63C, CALD1, SMS, SELENON, BTBD1, ABCA3, PHACTR2, CLEC16A, CACNB1, CYTL1, MID2, PBX1, SEC14L3, CTSV, KIAA2013, CENPE, PML, SNX29, C10orf88, SLC6A8, COPRS, MAP7D1, GPR37, WDR31, FANCI, RNF138, REEP1, BOC, DSEL, PRICKLE2, MACIR, TERF1, FHL3, NACC2, NMRK2, DNMT1, NARF, APOA1, AGT, TDRD12, ATIC, CDCP2, TERT, MRPL45, GEMIN2, CLMP, RAD21, TMEM204, NUSAP1, KLHDC8B, DYNLT2, AK8, CIZ1, MECP2, SERTAD2, MYOF, STK38L, CHIC1, DCN, TMEM18, GATAD1, ACTG2, DERL2, GAMT, COPS8, HGH1, C8orf88, EPB41L3, FHL1, USP48, POFUT2, LOXL1, CLIC2, NEURL1, RGS5, TMEM62, CITED2, PTPN2, MMEL1, SPSB1, MRPL17, PROK2, EMILIN1, BHLHE23, CYP26A1, IL13RA2, CFAP97, SLC6A9, EFNB2, BRD3, GNPDA2, KDELR3, MID1IP1, SLC16A8, SCARF1, GNAQ, AREG, ASMT, RMI1, MYL4, RAD51C, HOXA3, IL4, GALNT1, RASD2, TMEM127, GPI, RPL12, NOL4L, TCP11L1, TSEN15, INTS12, PTPRS, ELN, GET1, OSBP, HDGFL2, SNAI1, IRAK1BP1, GNA11, FGF12, PLOD1, LTBP1, FNDC1, MTA2, MS4A4A, TGM2, SLC37A2, EEF2, PCP4, YJU2B, CEP76, FILIP1, RGL1, SLC30A10, COL1A1, UQCC3, TTC27, CTDSP1, THOP1, ALMS1, ZBBX, MCF2L, UNC45A, UTP15, SLC16A4, LOXL4, CCNE1, ADAMTS8, FKBP1B, EIF4B, NLGN3, BIN3, P2RY14, AP4M1, SHC4, UNC5A, HRH1, DAGLA, SYBU, PLEK, DIRAS2, ABRACL, LYPLAL1, TIE1, PIGN, NT5C1B, CD40, RAB40B, ZBTB47, TRPM7, RGL4, RAE1, ANXA4, DRC8, METRNL, CHD7, GALNT15, ABCC9, PLET1, TINAG, CKS2, KDM7A, CCDC28A, STXBP1, DPT, ZYX, CALCA, FRMD6, CAMK1, RNASE6, DIS3, CNNM1, YAE1, CCDC124, BAHCC1, EIF3L, SHE, PYGL, TDRD1, PPM1F, SIN3A, TRAF3, LZIC, MYO1F, PYCR1, FBLN2, KBTBD12, GPC1, CCDC177, CCDC83, ATP8B4, GSTCD, CROCC, OXCT1, TPBG, DRD1, NDUFS5, TANGO2, LASP1, TFCP2, SPATA20, SGMS2, IL17RD, MTFR2, EBF3, MAP2K5, ESRP2, TINAGL1, SPEG, GCDH, AEBP1, NKX2-3, SFXN3, SYDE1, CEP57, DTD2, TEAD3, SPRY1, PTMA, PALM, PLPP2, LRRC3C, ADCY1, FOXO6, GAL, ERICH5, NDRG4, RAB30, GOT2, RETSAT, PTGER3, TMEM214, IGSF5, CD74, MTMR3, MAK, TGFB1, AMER3, CELF6, PEBP1, LY6E, SLC11A2, DDX54, PLVAP, TLN1, LAMB2, ZC3H7B, TPTE, RARS1, ANKRD13B, KIAA1958, SMARCA5, F8, ARNT, FNDC10, CNTFR, PELI3, TTC39B, METTL3, UTP14A, TWIST2, CLDN15, LRP1, VEGFC, NSL1, DOK6, NXF1, COL6A2, STKLD1, USP5, NUBP1, S100A10, ARHGAP35, MPLKIP, PDCD10, SCARF2, MAP3K14, CHIC2, RETREG2, NEIL3, SLC24A3, PRNP, PLD5, HEBP2, CRHR2, CIAO1, KRT14, OGN, PCDH12, COL7A1, MYO1G, CORO1C, FOXI1, ARHGEF11, CRYL1, SLIT2, DST, SLC12A2, TRAPPC11, MFAP2, REEP3, IVD, CENPW, MAST3, ATOH8, RAPGEF1, UNC5C, ABHD17B, TENT4A, CSPG4, EPHX2, GPX7, STAT6, ACTN1, NIBAN1, ADAM22, MZT1, SAFB2, C1QTNF3, CLDN2, PSMC5, RHPN1, GCH1, GBP1, MTUS2, FGF1, AHDC1, RPL27, CNKSR2, CUEDC1, KLHDC10, SLAIN1, ABCA8, DEPDC1B, MEIS1, OSBPL11, TMEM132A, TRMT10C, HDLBP, PRR15L, H4C2, ABCA7, RIPK4, LAMP2, SNCA, TNIP1, SH3YL1, AGR3, SNAPC1, PCGF5, UGT8, SLC25A24, FAM91A1, PALM2AKAP2, ADSS2, SUPT5H, RAB40C, COL14A1, WIPF1, SERPINI1, GPR160, MGLL, DNAJC6, NSUN3, IL12A, PTPN9, DBNL, UBE3D, RFC3, KCNJ8, SSH3, AKR1B10, ANLN, PCDHGC5, DCTN1, VWCE, POLR1B, NAPRT, STS, MLLT11, RNF111, NRP2, BSG, PEMT, TM6SF1, MED13L, FOXC1, THRAP3, CKAP2, HPSE2, SYNGR1, NFE2L1, CLU, SAMD8, SEMA3F, ANO8, EZH2, QTGAL, BMP2, GASK1A, SPNS2, POLG2, CMC2, PAPSS2, SRGAP1, NFKB2, MFHAS1, GNAO1, RAB26, ZNF106, RGS14, KCNK2, ENGASE, ARHGEF12, ENKUR, ACVRL1, LIMS2, SDAD1, EHBP1L1, FAM171A2, DACT1, VRK1, CACNB2, RPSA2, PRKAG1, GLDN, DEPTOR, NEUROG1, ATN1, SMARCC2, TMEM45B, USP36, PIANP, RERG, LMOD1, COTL1, MYH10, PXDC1, NT5C2, AGR2, SPDYA, ASPHD1, TAPT1, SETDB1, JAG1, ARHGEF28, CDON, DCHS1, ANK2, ARAP3, CKAP5, MAL2, PDCD2, RSPH3, ZNF362, ANGPTL1, DCUN1D5, C5, EXT1, ZNF646, MCOLN2, UBTF, FLII, SNTA1, TSPAN1, ROR1, THBD, EHHADH, SLC20A2, SMIM10L1, EMID1, XYLT2, HHIPL2, NT5M, MTMR6, ZFAND6, CAMK2B, HIVEP3, CSRP1, FEZ1, ARSA, MACROH2A2, GNAI2, NPW, GSR, WRAP53, EWSR1, MGP, COL5A1, TPP1, PGM1, THSD7A, IPO4, PLN, FSHR, EIF3A, CTSA, VSX1, PPDPF, HOXA4, TPCN2, TGFBR2, PLCD3, GTPBP1, SOAT1, TJP3, SP1, SOCS1, INTS3, RHOB, TPPP3, PIK3C2B, PLXND1, DAPK3, ACHE, ECM1, ATCAY, MAST2, HADHB, GALNT5, ABHD17C, METTL5, WDR75, YBX1, MAF1, GPR20, CDK7, G0S2, MEIS2, CXCR4, DDOST, CCDC175, CPSF1, AFAP1L2, SIDT2, MICALL1, SLC4A3, NUMA1, SPRTN, PIAS3, ACADL, CCDC102B, UTP23, RYK, CDC16, ALDOA, DEPDC1, INPP5D, ATP6V1C1, GCSH, PRR18, CCDC80, FBXO45, TOGARAM1, SLC4A2, KLHL42, MYO1D, PDLIM7, ARL5B, ITGA7, KLF9, C21orf91, CDC37, PIK3R2, ZC3H4, MAD2L1BP, H4C9, FAM151B, PDK4, TRMT6, ZNF395, RAB34, ANAPC2, KRT5, RTKN, KIAA0040, TOP1, VPS33B, GMNN, FGF20, LEPROTL1, VSTM2L, STMP1, TCTN3, GPATCH8, TCF24, ZFHX3, NDUFA8, C1QC, GRIK2, FSTL1, CRTAC1, HSPG2, SSX2IP, HERPUD2, ULK4, TMEM35B, DNAH17, MRPS18C, KCNK7, UNC93B1, ARHGEF2, FBXO15, LAMB1, ACACB, PMS1, LSM3, MGAT5B, SMAD5, SEC61G, IGFBP4, SAMD4A, PRR5, ZC3H11A, DPY30, CLEC3B, C12orf75, TLNRD1, UBA7, GHDC, CDC42BPB, JUP, ZBTB43, POLR1D, TOR1AIP1, CAPN5, PA2G4, SIX2, FGF13, ADIPOQ, MYO5C, KRT18, PTCHD1, RSPRY1, SLC38A11, LIPE, KRAS, LHFPL5, TMEM158, RIMS1, TF, FMNL1, NHSL2, TMEM181, FXYD6, ADAMTS2, DHX58, NR2F2, SPATA13, GNLY, SYPL1, GRIA1, FNIP2, PDCD6, C7orf25, PLTP, COL4A6, HK2, LOXL2, EXOSC8, MPEG1, TMEM163, FLT4, SOX13, ZNFX1, CHCHD7, MRPL32, PAQR5, EVI5L, CREB3L2, CD36, LMNA, SLC26A4, EIF5A, LUM, CBLN3, ZEB1, ARPC1B, ANKRD11, TACC1, HK3, PLAC8L1, ARL9, PCIF1, RD3, ARHGAP31, COL5A2, GLG1, GAK, GRM1, TCF21, DMBT1, ASL, CORO1B, DBN1, CDIPT, SULT1B1, PROCA1, CD2AP, C1QB, OPHN1, SSPN, OBSCN, CEP131, HMGCLL1, TM4SF18, VWA5B2, RARA, NIPA1, NIBAN2, IL11RA, KLHL18, GLI1, BCKDK, FNBP1L, ECT2, LSAMP, ABLIM3, MFAP1, SLC2A5, CCDC107, PRKCA, CDKN2C, KIFC2, KCNG4, STMN1, MLH3, METTL27, SESN3, CACNA2D2, MEIG1, CHCHD4, LBP, CYRIB, MRI1, DCTN2, C1QTNF1, STAB2, GRIA3, PYGB, CCNC, ZNF280D, SYPL2, TGFBR3, RICTOR, ATP6V1C2, IL33R, DPYSL3, SRPX2, SUCO, SHC1, COL12A1, SERPINF1, CBX6, TSPAN7, APLN, FZD1, STMN3, SOCS6, RAD1, CEP78, KCNG2, ANPEP, BGN, CCDC170, PCMTD2, APELA, LPL, PBXIP1, FLOT2, ASF1A, MRC2, EPRS1, PPP1R26, CSK, IGSF10, IER5L, MYOD1, B3GALT2, SNX12, ABCF3, MCRIP2, TNNC1, TXNRD2, CNRIP1, SMARCC1, RAP1A, C3, BCAS1, AKTIP, CEP55, RSL1D1, ACTN4, FZD2, TFG, IGSF3, FRMD8, SLC25A6, PPP1R12B, HOXC9, NTPCR, ALB, SNED1, LSM8, TAGLN2, SNRNP48, CHORDC1, ARHGAP1, ZFAND1, ECM2, DNAJB9, NCAM1, ERI2, WNK4, ME3, ADAMTSL5, PLEKHM2, MYH9, SNTN, INPP1, DCTN4, BIN2, PEX1, NEMF, GPM6B, GCLM, ENTREP1, ZNF628, TFPI2, SSR2, HOXB6, CYP2U1, BRIX1, MED30, SLC2A14, PSMD2, RAB3C, SULF1, PPP3CB, NPM2, POP4, GPAM, GATM, HDIP1, SNRPD2, HP1BP3, P2RX6, ZDHHC9, DHX34, RPAP3, WRNIP1, CASP8AP2, RNF217, RPP40, NSMF, MAP1S, MRPL42, LONRF3, NRBP2, ATAD2, CCSER2, CTSB, NSD1, TDP1, TRAPPC13, RARRES2, CS, NUP43, KCNH6, COMTD1, RNFT2, LYVE1, CD34, IPMK, ITGA5, CTAGE1, ABCG1, ST6GALNAC6, JUND, NR2F6, CPAP, MDGA2, PLD1, TTC7A, YIF1B, FAIM2, SELENOM, PDLIM3, ANAPC10, NDUFS6, VMP1, CFAP96, LSM5, KCNN3, SLC25A25, MIS18BP1, THAP12, CNTNAP1, GIPC1, SLC8A1, COQ4, PIAS1, RAC2, PPFIBP1, LIM2, CD248, P2RX1, LMO1, ANKRD54, SKA3, PTK7, PTGS2, CAD, CDC42BPA, LRFN3, NDUFB8, ATP10D, CCDC71L, TESK2, DUT, KRT8, SESN1, CTBS, ANKIB1, CAPN11, IRAG1, RAP1GDS1, ZC3H12B, AKAP8, ADAMTS1, RGS2, UBA52, TBCK, ARHGAP27, MARVELD1, MYL6, PSENEN, BLTP2, KAZALD1, PTGS1, CPXM2, PPP1R3G, TMEM98, B3GNT2, NPY1R, BOLL, SPTBN2, NTN3, PROSER1, CUL9, ASAP3, NLK, SLC16A3, SPAST, RESF1, FUT8, KRT17, OAF, GREB1L, H1-10, SLC15A5, SREBF2, KIF7, CAV1, ADAMTSL3, GCC1, IFNAR1, PODXL, FADS2, RGS4, TRHDE, TCF12, NKX6-2, SP9, TAGLN, LPP, TAP1, FHOD1, NR2F1, DAZL, MYO1C, H4C4, CRHBP, COL11A1, SALL4, DDR2, HSD11B2, CHST3, EXD1, CREB3L1, CSNK1G2, DCAF8, ARX, PPIB, RPA2, TMBIM6, GATA2, NDC1, CYCS, IFI30, HLA-DMA, ADCY6, ABCA2, CWC22, MICAL1, MATN3, EIF2B1, MFGE8, ZNF512B, ZNF609, GPR161, LMF2, ELFN1, PLOD2, ENPP1, SPATA2, RBFOX2, AQP1, PDLIM4, STXBP4, SMO, RELN, SPOP, UBE2G1, RAPGEF3, CKLF, CALR, CNTN1, TNRC18, IGFBP5, SREBF1, ANTXR2, PIK3CG, CDCA3, CDH20, PIP4K2A, TBPL2, TIGAR, BORA, ZCCHC24, F10, CCT3, USF1, ARHGEF17, COL3A1, RUSC1, ZBTB7A, P3H1, TGDS, KLF2, ENTPD1, SGK3, ELMO3, SF3B3, PTGFRN, IDS, SPATA7, TRPV6, GATAD2B, GJB2, MRAP, IMPACT, PRRX1, SNRNP200, TRAPPC8, HOXB4, CCDC90B, THSD4, CYSLTR1, RPS11, CACNA1D, PTH2R, ADK, OGDH, TEDC1, PRELID3A, NCAPG, COX7A2, PEX11B, SSBP4, NANOG, ELAPOR1, KCNMA1, TIA1, TBCB, ABHD18, PAIP2B, PLK2, CAP2, NCAPD3, LRRN3, GRAMD1C, THAP10, NICOL1, ABL1, RPS13, MAP3K20, NPR2, UBXN2B, MKNK2, INHBB, NAV1, CACTIN, HOXA5, S100A13, PCBP3, SOX18, NFIC, PBX3, MAP4K5, BCHE, C1QTNF5, CDK6, TMED3, KLHL9, SLIT1, MVP, MYO9A, KLHL6, METRN, SLC45A1, VOPP1, NELL2, TAOK3, CEP135, MTHFD1L, MFAP5, SERBP1, RDH16, INTS6, FZD5, C5orf47, CR1, LRRC17, NSG1, CA7, PPFIBP2, CRY2, SLC22A4, CUZD1, PRMT2IP, PDE2A, SCARA5, ENG, UTP18, B3GAT2, PNPLA2, LPIN2, MAP4, GCNT1, CORIN, HTR5A, IL2RG, PITPNB, CLIC4, PEAR1, REM1, PRPF38A, MUSTN1, SLC16A9, LRRC75A, PHLDA2, ENTPD4, ACTA1, RNF149, VWC2, CCDC9B, ACP1, S1PR2, PRRX2, SPTY2D1, ERMP1, ITGA3, INSYN2B, ITPRIPL2, EEF1G, NTNG2, NFS1, ASZ1, DNAJC13, MYL9, SHANK2, CFAP69, WRAP73, UGCG, SFR1, SLC25A16, RAP2A, SORBS1, BCDIN3D, SLC15A2, NSMAF, TRMT2B, RRM2, EVA1B, IDH1, SMURF2, TRUB1, PRPF19, AKNA, THRA, ZHX3, HTATIP2, SLC38A10, EPB41L1, ZNF385B, DKK3, ZBTB42, PPDPFL, ADAMTS15, GSTO2, RBM8A, FGFR1, PATL1, PUM3, PTPN5, FBXO43, CACNA1C, MSRB1, PDE12, BAG2, HDAC7, KANK3, PLCG1, MRPL23, TMEM47, DSCC1, DUSP6, MED4, PHACTR4, STK32C, SPOCK1, ANKHD1, SYNC, N4BP1, PLCD1, NCS1, PABIR3, PRIM2, PYGO1, MRPS35, RPRD2, HAUS1, WDR90, FAH, ECE1, COL1A2, WLS, CACNA1H, CPQ, CDO1, RIPOR1, HECW2, AP1AR, PRKAA1, TRIOBP, ATP13A2, LMTK1, OSER1, CRELD1, IFRD1, H1-8, KIAA1755, NMNAT3, PHF11, FAM43A, CREG2, RRAD, CTSK, ASH1L, MED24, MTCH1, PHKA1, GFI1, RASGRF2, RHOJ, ZP1, AOC3, PARVA, GSTA4, ANXA2, COL4A1, INCENP, EVA1C, PTGDS, SDHAF4, ZFYVE21, WDR48, PRSS35, DDX23, VSIR, ASMTL, EIF4G1, NAA30, IL17RC, PECAM1, AXIN2, RNF169, ITPKC, MPC1L, RAB4A, AQP3, DBNDD2, SOBP, FBN1, RAD54L2, SCHIP1, MDFI, TMEFF2, UNC50, ADAMTS10, TENM4, MYCBP, CDHR3, CD1B, ZNF638, MBP, CUBN, TCFL5, CENPI, RAB19, INTS7, EDN1, XBP1, CDC45, KCTD15, TMEM255A, PI16, BAZ2A, RPE65, DDIT4, CERCAM, CFH, ACSF2, ERRFI1, RNF10, PARD6B, CHRM4, BAMBI, GRIN3B, DPF2, ZHX2, STAT5A, PEAK1, CDH5, PDGFD, MAOA, DNAJB11, AARS1, KIFC1, GPC4, NEUROD1, H2AZ1, CUX1, ADAMTS12, POF1B, HPCAL1, ACIN1, ATRX, GABRA3, DDB1, DOLPP1, HEPHL1, EIF2AK1, MAFK, RBPMS, NUP133, RGS19, CAMK1D, EEIG2, LRSAM1, NTMT2, SORCS2, SH3KBP1, ASTN1, ITGBL1, SEPTIN9, GSTT1, TGFB3, ROBO4, PRDX1, DRP2, ZIC3, TP53I11, SSBP3, TAPBP, RASL10B, PPP1R14C, KATNIP, CNOT12, GGPS1, TNS1, RPL6, ABCB1, KERA, POLR2K, TRABD2B, CHAF1A, HIC1, RER1, PIGP, DDX20, CD14, FKBPL, FNIP1, TMEM192, CHGA, ANKRD42, GUCY1A2, VWF, ANKDD1A, PHF10, HOXA2, RDH5, KIRREL1, RGMB, SMTN, USO1, MAMDC2, ST6GAL2, MTG2, KCNH2, PLEKHM1, LRRC1, VIT, PDE9A, FLNC, ATP1B3, PROX2, STAB1, ARHGEF9, OSR1, CREB1, BMI1, DLST, LUZP2, NOG, MAZ, FTSJ3, ACTR6, EIPR1, CAVIN3, DCAF11, TRIB2, CSGALNACT1, DHRS4, PODN, COL26A1, PCDHGC3, MBIP, FGFR1OP2, VPS37A, HNRNPUL1, CD81, SMOC1, HIVEP1, DUS2, ECSCR, GTF2A1L, NUP35, ADAM33, ENDOD1, MAFB, MAIP1, IMPDH2, MCAM, LRRC25, NHS, AS3MT, TOR1AIP2, GOLIM4, VCAN, PFKFB2, ZNF692, PALLD, NCBP1, GIT1, PPP1R12A, KCNE4, SERPINH1, CYFIP2, CYB5R1, TMEM177, CRISPLD2, HSPB1, MED10, LRRC72, ENOPH1, FKBP7, HAT1, SNX8, RASL12, IP6K1, ENY2, PARPBP, MLLT6, WFDC1, TESMIN, PLD3, NIPA2, HS2ST1, ATAD3B, SHANK3, BNC2, GPR75, ITGA8, COPG1, LMBRD1, ZNF618, CD9, ACY1, EMC2, TRIM9, SASS6, SRD5A2, TXLNG, CYP11A1, KIF1A, ADGRA3, THY1, IKBIP, ATP2A3, NCOA1, SLCO2B1, MOB1A, TPM1, PPL, EXO1, TMEM171, MKX, CKS1B, BCO2, SYNPO2, PKD1, CAMK2N1, RTTN, PIP4P2, ICE2, FERMT2, GPR180, DNAH11, CPD, TWIST1, BBS5, NFIX, ANXA6, MYCN, TPO, PLSCR5, CADPS, GRK5, HES4, OLFML3, PDE6C, MRTFA, NBL1, A4GALT, DMXL2, SPOCK2, FN1, NOP14, TMEM185B, CCNI, KLF6, FHL2, ZSWIM5, GRHPR, WWTR1, CEP44, SLC2A10, PTEN, SHROOM4, PI4K2B, ESYT1, CBR4, HEBP1, SLC39A8, MTCL2, SORT1, RTN4RL2, SEPTIN12, CASC3, MINAR1, UBAP2L, KIF18A, HENMT1, PGAM1, DAPP1, GANAB, CHST7, ASNSD1, BDNF, RIC8B, TKTL1, LINGO1, B3GNT9, ZNF770, AK7, RNH1, GFRA4, APPL2, TMEM38B, SLC19A1, VIPR2, ADGRL3, GPX3, PARP3, DOP1B, CCN4, WSCD1, PGM5, NT5DC3, PIM3, EFHD1, RASL11B, ADRA2B, JAG2, BUB1B, PYROXD1, GLOD4, EPCAM, RABL6, COL4A2, LRCH2, BOP1, GLUL, STX18, HGS, NDUFV1, NSMCE4A, SLC4A4, C11orf96, HAUS8, CPXM1, ZNF302, SULT1E1, CAVIN1, NKIRAS2, C1orf146, GAA, UHRF1, TRAPPC2L, BARX1, TSKU, PCOLCE2, LOXL3, CERKL, POLB, AP2M1, FAM174A, LHX8, P3H4, BTG4, GGT5, HDDC2, TDRD7, EED, B3GNT5, COL6A3, THAP6, FDX1, JCAD, PLEKHA3, CBX2, PAF1, KMT2D, NEU3, RNASET2, TCN2, GAS2L1, MKI67, TNC, PLEKHG3, MYORG, SC5D, ADAMTS19, SNX10, HHIPL1, NPDC1, NHLH2, MAP1LC3C, SPCS3, SLCO4C1, VPS9D1, RIPPLY2, MAPKAPK2, PITX3, ARHGAP23, AKR7A2, PKN3, NOL8, HSPB7, SELENOW, EPHB3, RPLP0, MAEL, DLL1, LTBP2, BRDT, ANO1, FUS, TFB2M, MPP4, PIEZO1, ID4, SPATS2, PPFIA1, AFAP1, KANK1, PXYLP1, GSN, NPTXR, FKBP5, ACAD8, NPTX1, LAMTOR1, MET, MYO18A, EIF6, ESAM, KCNK9, PRKG2, N4BP2, FGR, ZCCHC10, TMC5, C1QA, PABPC1, APOD, PLPP4, ADD1, MYOCD, SNX21, CAPN1, ALKAL1, SELENBP1, TUFT1, ARHGAP8, NCF2, ING2, MYH11, DMTN, SEPTIN6, VAV3, KIF6, PLEKHB1, FRZB, SHISA4, CSTA, RUNX1T1, FSAF1, DAZAP2, SCN3A, FGF8, CENPS, PGPEP1, TIMP2, VASH1, PID1, C7orf57, RBP5, MINPP1, TBXAS1, KIAA0753, FARS2, SMG5, SMARCAD1, GABRA4, INPP5F, NF2, TRPA1, GPR153, ADGRA2, KBTBD8, EGF, RARB, NCKAP5L, UXS1, CISD2, CALR3, SUPT6H, UNKL, DEPDC7, LEMD2, PDK1, STK17B, ID1, CDKN2B, MGARP, DES, CADM3, MIB2, PGGHG, EIF3G, RAMP2, HES1, KCNK5, SFRP5, SPDL1, RSPO3, BASP1, FUBP1, CDK1, NPTN, PHACTR1, NID1, EDN3, FBF1, PES1, FBXO5, UCHL1, PDZRN3, CGREF1, CNN2, G2E3, RRBP1, C2CD4A, NID2, PROS1, AFAP1L1, PRKG1, CLSTN3, MPRIP, FKBP10, GTF2B, KDM5B, KANSL1, PRRC2B, SKIDA1, TGM4, TPM2, NALF1, ARSI, AKAP12, TDRD5, ALDH4A1, TMEM119, CENPK, PPP1R37, NCAM2, IGLL1, TSTD1, TSPAN4, MSRB3, PHF2, ZBTB37, HSPB9, CEP57L1, NECTIN3, LGALS8, LAMC3, RBM48, HIBCH, FMOD, IQSEC3, CNTN6, FAM20C, NEXN, MTSS2, GDF10, GPRC5B, MRPL21, NPEPPS, ADGRF5, VASP, FCSK, CPZ, PCYOX1, COL6A1, WDR47, PLAC9, RNF215, SPTBN5, ADCY3, DYSF, ITGA6, NOP53, KANK4, CTSG, PCGF6, ATP10B, RMDN1, ZNF469, S100A11, EDC4, KLHL27, ILK, MGME1, CHD5, SLC9A1, CARD19, DIPK1A, CYB5R4, DPM1, NUCLEOLIN, GJA5, MYLK, FOXG1, TMEM63A, R3HCC1, FES, LRRC3B, TYK2, SERPING1, PSD, ANGPTL2, PPIE, ANGPTL5, SPRYD3, KCNIP4, RPRM, PLP2, SYT1, SEMA3C, STIP1, SOWAHC, HLX, PSMA2, IFITM5, ZNF821, DGKA, EXOC3L1, DENND2A, CCNJL, PLEKHA6, CINP, GUF1, RAB20, ARL3, RHBG, DNPEP, HNRNPA1, ADI1, TMEM200B, UBE2D1, PDP2, FILIP1L, GRM7, ZNF518B, DAPL1, ANKRD26, CNTN5, SLC7A3, BRD2, SYNPO, CHRD, DNAJC15, TBXA2R, TNS2, NIPAL4, SHCBP1, CAPG, NKX1-1, ABCA9, CPLX2, SLC30A9, ITGB5, SLC35G1, FKBP8, CDK14, KATNBL1, TTC39A, TYMS, TWF1, CORO6, WDR25, ALOX5AP, SLC9A8, RIOK1, NKIRAS1

Column: mmc7.xlsx-DEG_gg_Our_Early_vs_Normal-Unnamed_0; mmc7.xlsx-DEG_gg_Our_Early_vs_Normal-Genes
Genes (377): PLEK, CIP2A, NSD1, LAMTOR1, ACTA1, EIF4G3, MAPK8IP3, ANGPTL4, TMEM121, MST1, SLA2, RGS2, QTGAL, MYL4, CBLN3, ZSWIM5, UPK3A, RHOB, FADS2, LMOD1, TBPL2, PRKAG1, STMN2, SOD3, HENMT1, ZNF106, KIFC1, SLC22A3, MYOCD, CXCR4, ADH1C, CLDN23, TM4SF18, GADL1, TRIM9, ADAMTS4, RPRM, YPEL1, PA2G4, CUBN, BOP1, UBA7, TAGLN2, STKLD1, TSPAN1, TF, LMNA, TDRKH, SLCO2A1, SPEN, CCDC86, STAR, RBM8A, SC5D, HMGA1, IGHMBP2, HAUS8, RRBP1, KLHDC8B, BMF, MECP2, DDX54, MAP7D1, PLA2R1, TMEM200B, PCMTD1, OAF, P2RY14, HHIPL1, FGF12, NEFH, COPRS, PCBD1, FERMT2, MGP, NSUN3, EMB, CYLD, ADIPOQ, SYCN, PCBP2, FKBP5, CLTRN, SNX29, PLEKHG7, COL27A1, RASL12, PRR5, RHBDD1, ATN1, RRP9, PRLHR, AKAP8, NPTX1, ITPKC, RSPO1, LIPA, NBL1, ARX, WASF2, CGREF1, TNFSF10, NABP2, NRAP, PDGFC, MAK, DES, CHODL, COL16A1, COL7A1, FCSK, IQCM, CS, LAMC2, SLC24A4, LHX9, OGN, TMEM119, VSTM2L, RAB26, MAP3K15, ANO10, RRP12, MYL9, CREB3L1, NXPE3, FBXO45, GPATCH8, SPATA22, PIMREG, LRP1B, C1QTNF3, CEP131, CYB5R2, ZNF638, TCF20, RGS11, MYO18A, PDE12, MACF1, EHBP1L1, FOXO6, GNPDA2, ATXN1, DNAJB11, NLGN3, GSC, USF1, PLA2G4B, MOG, CNNM1, CSTA, VTN, CTSA, OVCH1, RHPN1, MAP3K20, SLC26A4, WRAP53, ECI2, LSM12, GSTT1, GSTO2, FTSJ3, FMOD, KBTBD12, CACNA2D3, RBFOX2, SAG, XBP1, SFXN1, MAP4, DGKA, ZBTB47, EYS, PDLIM7, ACTG2, GLIS2, BATF3, TPM1, ACTN1, TIFA, EIF3D, GRIN3B, FBF1, CCDC124, CEP76, DISC1, NBEAL2, ALDOC, PLPP4, FRMD8, TTLL9, RUNX3, EPB41L1, TAGLN, HDGF, CD9, HSPB7, CAPN3, HOXA10, KCNH2, SLC4A11, CLBA1, CNOT12, AMIGO2, MIS18BP1, ACHE, CCN4, F13A1, FNBP4, SEPTIN14, BAHCC1, SLC43A2, GATAD2B, SYT7, RASGRF2, ALDH1A1, PIEZO1, KIF1A, HDLBP, STK32C, CTXN1, BMP8A, ZBBX, WIPF1, CORO6, MVP, STIP1, DDX6, SERPINF2, ZNF628, CHGA, CCT3, DNAH17, ASPHD1, CHRNA4, EGF, SPEG, ITGAD, SLC16A9, MRC2, FKBPL, CAD, NKX2-3, UNC5D, PKD1, CP, GNLY, EPHA6, TTK, RAPGEF1, STX1A, NMUR1, SLC25A25, FHOD1, BCL2L14, KMT2C, LMTK1, NUP210, SPOCK2, KIF6, COL6A3, TNC, CRISPLD2, MTSS2, EIPR1, GLRX, TEAD3, SLC38A11, SLC20A1, FGF13, CHD5, VAV3, PRRC2B, DNAJC1, PLAA, ANXA6, ENY2, TFCP2, CSRP1, MANBA, WNT16, VWCE, CTSG, GABBR2, IQSEC3, DYSF, ABCA13, CLSTN2, PAF1, RNASE6, SCARF2, MLLT11, PLEKHA3, PID1, PRMT2IP, NOL7, C14orf132, SRPX2, HSD11B2, DYNLT2, TPM4, NCKAP5L, ZNF692, FHL1, ALOX5AP, CLDN2, TRMT44, ATP13A2, STK32A, OLFML3, NFIC, APOLD1, KDM5B, SMTN, VASH1, RARB, DCTN1, AK9, BDKRB2, PRRX1, VPS39, EI24, METRNL, CFAP74, FHL3, RIMS1, VNN2, NCS1, NKPD1, ACACA, MAP3K8, HTR6, TCTN3, HNRNPM, RASD2, CLDN1, TMEM62, FUS, SLC6A14, ULK4, FABP4, TBKBP1, ADCY6, NUMA1, WFDC1, MICALL1, CCDC39, MAPT, PLEKHG3, SAFB2, KMT2D, SDK2, MFNG, GNAO1, ACTBL2, COL1A1, STIM2, RNF144A, KCNJ8, PBDC1, DOK6, HOXA9, HSPB1, F5, EWSR1, TDRD1, XRCC5, ELOVL3, NSMF, KRT23, PSD, LUZP2, ABI3BP, LHFPL5, PCLO
